Paper: PMC12676062
Source: Rummagene, which extracts columns of genes from supplementary tables. Genes are given as human symbols even where the study used another organism, and not in the table's order.

Column: IJPH-54-2199.nxml-Table_1-Disease_genes
Genes (25): AARS1 BCL2 FGD4 FIG4 GARS1 GDAP1 GJB1 HARS1 HK1 IGHMBP2 KIF1B LITAF MFN2 MME MORC2 MPZ NDRG1 NEFL PMP22 PRX SH3TC2 SLC12A6 SORD WARS1 YARS1
